Paper: PMC8772220
Gene lists read by software from the paper's tables and supplementary files (Rummagene). Names were converted to human gene symbols, whatever the organism studied; row order is not kept.

Column: 12935_2021_Article_2438.nxml--Gene
Caption: 21 of 25 m6A regulators were differentially expressed among them (Fig. 4F and Table **7**)  Expression of m6A regulators among three geneClustersMETTL3METTL14METTL16WTAPVIRMAZC3H13RBM15RBM15BCBLL1YTHDC1YTHDC2YTHDF1YTHDF2YTHDF3HNRNPCFMR1LRPPRCHNRNPA2B1IGFBP1IGFBP2IGFBP3RBMXELAVL1FTOALKBH5
Genes (25): HNRNPC, YTHDF2, WTAP, FTO, CBLL1, RBMX, HNRNPA2B1, LRPPRC, YTHDF3, RBM15B, FMR1, YTHDC1, YTHDC2, METTL16, IGFBP3, METTL3, IGFBP1, VIRMA, YTHDF1, ELAVL1, METTL14, ZC3H13, RBM15, ALKBH5, IGFBP2

Column: 12935_2021_2438_MOESM1_ESM.docx-1-Gene; 12935_2021_2438_MOESM1_ESM.docx-2-Gene; 12935_2021_2438_MOESM1_ESM.docx-3-Gene; 12935_2021_2438_MOESM1_ESM.docx-4-Gene
Caption: Additional file 1: Table S1. Oligonucleotide primers of relative genes. Table S2. The expression levels of 6 DEGs in TCGA-PRAD and normal tissues. Table S3. The expression levels of 6 DEGs in TCGA-PRAD data stratified by GS. Table S4. The expression levels of 6 DEGs in TCGA-PRAD data stratified by pT. Table S5. The expression levels of 6 DEGs in TCGA-PRAD data stratified by TP53 mutation. Table S6. Abundance of each infiltrating immune cell among the three geneclusters
Genes (5): IMP3, MMAB, BAIAP2, JAGN1, TEX264
